Source: Rummagene, which extracts columns of genes from supplementary tables. Genes are given as human symbols even where the study used another organism, and not in the table's order.

Genes (7): AKR1C3 CCN1 CCND1 CDC25A CDC42 FN1 MMP1
Column: v1.xml-Table_1-Gene_symbol

Genes (9): AKR1C3 BAX BCL2 CCN1 CCND1 CDC25A CDC42 FN1 MMP1
Column: v1.xml-Table_2-Gene_symbol

Paper: PMC2634598
